Source: Rummagene, which extracts columns of genes from supplementary tables. Genes are given as human symbols even where the study used another organism, and not in the table's order.

Genes (11): DNAH9, DYNC2H1, MALT1, NALCN, NUP214, SHANK1, TMEM132E, TP53, TUBGCP6, UNC13C, ZNF678
Column: zrad031_supplementary_data.docx-1-Approved_symbol; zrad031_supplementary_data.docx-1-Ensembl_gene_ID
Caption: **Fig. S1**  Click here for additional data file

Paper: PMC10191445
